Paper: PMC5381636
Gene lists read by software from the paper's tables and supplementary files (Rummagene). Names were converted to human gene symbols, whatever the organism studied; row order is not kept.

Column: evw306.nxml--Gene_Name
Caption: (2015) continue to show signals of convergence despite the increased number of background species (**table 2**)  Genes Found to be Convergent by Foote et al. (2015) and When Using 50 Background Species in This StudyZNF292MYH7BGCLCSERPINC1DUSP27M6PRSIAE
Genes (6): GCLC, M6PR, MYH7B, SERPINC1, SIAE, ZNF292
